Paper: PMC9194479
Source: Rummagene, which extracts columns of genes from supplementary tables. Genes are given as human symbols even where the study used another organism, and not in the table's order.

Column: fgene-13-858641.nxml--mRNA
Caption: Besides these, 355 and 195 DE mRNAs were upregulated and downregulated, respectively (Figure 1C; **Table 4**)  Top 10 differentially expressed mRNAs in decidua of URSA patientsTP53BP2ITGAVZNF331DDX3XIST1CADPS2ZNF250MINAEEF2KGCAT
Genes (10): CADPS2, DDX3X, EEF2K, GCAT, IST1, ITGAV, RIOX2, TP53BP2, ZNF250, ZNF331
